Gene lists read by software from the paper's tables and supplementary files (Rummagene). Names were converted to human gene symbols, whatever the organism studied; row order is not kept.

Genes (28): AR, BATF, BCL11A, CBFB, CEBPB, CHD1, CTCF, EP300, ESR1, EZH2, FOS, FOSB, FOXA2, JUN, KDM4A, LMO2, NR3C1, RARA, RBBP5, REST, SMAD1, SMAD3, SMC1A, SPI1, SUZ12, TAL1, TCF3, TCF7L2
Column: 13148_2022_1351_MOESM4_ESM.xlsx-ST9_LOLA-antibody
Caption: between the two ethnic groups at adjusted p < 0.05 in SABRE (Additional file **4**)  Additional file 4. Table S2. DMR results. Table S3. Epigenetic age acceleration results. Table S4. Cell count differences. Table S5. Effects of adjustment for mQTL and allele frequency differences. Table S6. Effects of adjustment for mQTL and allele frequency differences. Table S7. ANNOVAR enrichment. Table S8. GO term enrichment. Table S9. LOLA enrichment

Paper: PMC9571473
